Source: Rummagene, which extracts columns of genes from supplementary tables. Genes are given as human symbols even where the study used another organism, and not in the table's order.

Genes (31): ACAA2, ACACA, ACADL, CPT1A, CPT1B, DGAT1, DGAT2, FABP3, FABP4, FASN, GPAM, GPAT2, GPAT3, HADH, HPRT1, HSP90AB1, LIPE, LPL, MGLL, MOGAT1, MOGAT2, NR4A1, PLIN1, PLIN2, PNPLA2, PPARA, PPARG, PSMC3, RPS18, SCD, TOP2B
Column: pone.0224484.s004.docx-0-Symbol
Caption: for 27 lipid metabolism associated transcripts, and grouped according to function as shown in **S4 Table**  Name, symbol, accession number, primer sequence and amplicon size of genes analyzed by qPCR.(DOCX)  Click here for additional data file

Paper: PMC6818798
